Paper: PMC8544304
Source: Rummagene, which extracts columns of genes from supplementary tables. Genes are given as human symbols even where the study used another organism, and not in the table's order.

Column: aging-13-203584-s006.xls-Table1_p19680-Unnamed_1
Caption: of 396 down-regulated genes were found to be significantly correlated with the survival prognosis (**Supplementary Table 1**)
Genes (173): CTSH, PYCARD, SLC22A15, CD1C, GPAT3, CTNNA1, VSTM1, PDK4, RNASE2, FCGRT, GPR34, ALOX5, ALDH2, TKT, DPYSL2, AQP9, LGALS2, SLC40A1, LY96, PTX3, LIN7A, LST1, CMTM2, CYSLTR1, NFE2, CYP1B1, ZNF185, LMO2, ATG16L2, IL1R2, IER3, FGL2, RBM47, MCEMP1, TNFSF13B, RORA, NCF4, ACAP2, BCL2A1, CLEC4D, SLC31A2, TFEC, TSPYL2, MEGF9, RIN2, HSH2D, UBE2D1, CCNG2, TGFBI, TNFAIP2, MGAM, DOK3, CLIC4, BST1, MPP1, TLR4, BASP1, CEBPD, GPR160, CPPED1, KLF4, ATP6V1B2, TREM1, MS4A14, SKAP2, TCIRG1, TM6SF1, AUTS2, ASGR1, TALDO1, DENND4B, CSTA, LRRK2, SMPDL3A, RGCC, RAB24, TMCC3, ST8SIA4, FCER1G, MFSD1, IMPA2, KDM1B, TMEM176B, RALB, CD14, AIM2, CST3, RNF19B, ACSL1, PIK3R1, MMP9, GNLY, S100A9, CDK19, REPS2, RP2, BID, STX7, PRCP, FCER1A, HMOX1, RMI1, HNMT, FRY, RNF141, BEX5, SLC22A4, HK3, TMT1A, RAB11FIP1, HSPBAP1, TDRD7, RBP7, PRRG4, MEF2C, PRAM1, ARFIP1, SLC24A4, IL10RB, NOD2, IL1RN, FRAT2, ASAH1, NABP1, LAMP2, THBD, CPVL, IRAK3, MGME1, TBC1D9, PRKCH, SNX10, IRF7, FBP1, IFNGR2, KMO, FCHO2, HSPA6, TIMP2, PRKAR2B, SNN, HSDL2, CD9, ATG4C, MX2, TYMP, PLAUR, SWAP70, ALDH1A1, AMPD2, TNFAIP6, PTGS2, DGAT2, MGST2, PDE4D, CD93, MAP7, FGFBP2, CEBPB, FAR2, WLS, BTG3, DAPK1, IFIT3, IL6R, SYTL2, IFIT1, JADE3, PLAGL1, CAT, TLR1, P2RY13, CTSZ
